Source: Rummagene, which extracts columns of genes from supplementary tables. Genes are given as human symbols even where the study used another organism, and not in the table's order.

Genes (153): AKR1B1 HDAC9 THBS1 BIRC3 RMDN1 RIGI FSCN1 EFHD2 ACVR2A PCSK9 RANGAP1 CHPF ADAM8 PFN2 NAV3 MAP3K5 KIFC1 RNF103 NCAPD3 SOD2 HFE BID SBNO2 PCDHGC5 NBEA EHD3 LAMB3 HAPLN1 DUSP23 ZNF697 TRIM47 NDRG1 CPM FOSL1 IRAK2 SPOCK1 NFKBIE SCN9A CHAC1 PTPRR TGFBI PLAAT4 HMGB2 CD82 DNAJB4 SLC15A3 G0S2 PBX1 RPS6KA2 ANK2 TRAF1 TNFAIP2 GSN TRAF2 SLC16A9 FNDC4 NT5E BIVM-ERCC5 ZNF566 HLA-B RHBDF2 F2RL2 JUNB HLA-A KCNH1 TMEM132A NFKBIA KLHL9 KCNMA1 TJP2 PERP SLC1A5 ITGA2 MAFF RTEL1 IFI44 NFKB1 EDIL3 TMEM14B PLSCR1 BGN LDLR TOP2A ASNS NFKB2 APOL6 TNFRSF10D CCDC80 USP18 CEP55 CXCL12 BCL3 LOC102724023 NFKBIB SDC2 NDC1 SEZ6L2 SLC43A3 SARS1 MAP3K7CL LPXN TNFRSF1B TNFRSF9 KIF2C MAGED1 RELB CFB GPR39 IL32 TRAF3 NREP MAP3K14 ERAP1 TRAM2 SLIT2 POSTN IL27RA CLSPN OAS3 OAS2 MED30 ISG15 IGFBP5 NCEH1 ETS1 PIK3CD MAN1B1 IL7R REPIN1 PRICKLE1 GPRC5B PHGDH PMAIP1 PIM3 C3 HELZ2 PSMB9 TSPAN5 ZWINT COL1A2 LIMA1 THBS2 KCNT2 GPR176 PAMR1 CD70 F2R SPARC B2M ACAT2 MFAP4 VGLL4 SLC25A29
Column: media-1.xlsx-S11_IκBα-SR_DE_genes-D_ARE-Down_Cluster

Genes (2481): STOX1 OR4F21 ARF1 ZNF174 MANBAL DACT1 DGAT2L6 B4GAT1 CROCC PDHX LPCAT3 SASH3 STT3B PI4KA HAUS5 TXNDC9 RERE AMMECR1L PWWP3A SBNO2 TNFSF10 SERPINE1 ADAMTS18 PLPP7 ADAM22 MYH10 SERPINB2 GSDMD GLI3 TEDC2 PDGFRL MLKL FAF2 RIN2 PTN LPCAT2 KNOP1 MTREX OR4F15 CHCHD2 UBA7 GALNT12 LYPLA1 ANAPC13 ACTR3 OR56A3 PYCARD ANKRD29 PLXNB2 SEC23B MAPK14 PTGES3 TAPBP SCG5 IMPA1 UACA CEP95 SARAF DHRS3 EHBP1L1 CDKN2C UQCRC2 CACNG4 RSPH6A NAV2 PLXNC1 SMIM5 TMA16 SALL1 TSLIG3B RAC3 ANGPTL3 BCL2L11 CARD18 COLEC12 MTF2 TMCO2 SELENON TEAD4 VSIR NFIX CTDSP2 DNTTIP2 SERTAD4 NUMA1 FAM180B UPK1B SUPV3L1 LY6E UBE2M C2CD2 PSMB5 UBP1 ISL1 QPCT FXR2 C1D PEAR1 ANXA11 STX2 TAS2R43 TLCD5 RNF157 FGF22 DGKI CRISPLD1 RABL6 GALK1 UNG AKNA ARPC5 DMAC1 UBAC1 ITPRID1 PSMB1 TIMM10 COQ10B FSD2 HMG20B PCYT2 NAPRT CIMIP2C SMIM2 TCFL5 PMP22 SDSL STK17A ATP5MF-PTCD1 CTDSP1 TTC7A SIX1 C2CD4A TDRD5 RAB7B PFDN2 RIGI CFAP52 UCKL1 ISOC1 SKP1 SPATA45 SV2C EID1 SHISA9 IFIT1 ACTL7A WWC3 GMCL2 GBP4 TNFRSF10D EIPR1 STK26 LMO7 GM2A HIGD1A DNAJB9 PRDX6 CTRB2 UCK1 KPNA4 GLIPR1 CPSF1 KERA GTF3C6 DRAM1 TMEM45A CST7 SORBS2 ADAR RNF133 MCTS1 CDCP1 TMEM38B BECN1 RASL12 ATF2 TUBGCP6 PLCB3 CCT7 SMIM22 HDAC10 ZNF865 H2BC12 C4A DPH3 GPIHBP1 PPP1R2 PAQR4 STAT3 KCNQ1 SIAE HSPA4 KLRF1 PKN3 PNLIPRP2 AKR1B1 ANGPTL2 CCRL2 MIMS1 MED22 PCDH7 PAX8 CEACAM5 LIPF PARP14 UHRF1 TXLNA TGFBR3 LLGL1 DBNDD1 UBE2E2 MAPKAP1 CHPF2 PHLDA1 VMP1 GTF2A2 EIF4E MMADHC NR2F1 KRTAP4-1 HSP90AA1 ARAP1 CFI SLC39A5 DNAAF3 CHKB DGKZ IFITM1 TBL2 PPT1 NDST1 ECT2L ZFY NPY4R DCBLD2 HSPD1 MC1R HERC5 LRRC20 RLIM FAM78A GLMN CSF1R SRP72 CLMP ADPRS HSD3B7 ANO1 GAA CDH26 DNAH3 SERPINB12 CLU RTL10 SLC10A2 ALDH7A1 KDM4E RNF150 MAPK13 CMPK1 SNX24 MCM5 EPB41L1 IL24 APELA PRR22 FXYD7 PTGFR SPATS2L RAB11FIP3 TAF13 RD3 ZPBP2 APOL1 SLC28A1 ZSCAN32 ZC3H7B TRIM2 PLAAT3 NTHL1 TOR3A CDK5 SLC25A43 PLCG2 CCT8 CYLD FBXO7 GLRX3 CUX1 THEMIS2 PHF23 EIF3D SDE2 RAB9A LDHAL6B WDR26 NBEAL2 UBE3A CLCF1 SCN2B UBE2W SLC35E1 MEX3D CPXM1 HES6 ADAMTS5 CARM1 ATIC ASPG STK3 KDM5B MSN CCT2 GJB7 HCFC1R1 LRP4 THOC5 ACE TMEM238L FXYD3 DTX1 TLR3 CREM IFI27 NGFR BIN3 CTNNBIP1 AGRN NAAA CANX ERBB2 CHORDC1 FAM174A GIPC2 TTC14 CIAO2A QTRT1 PAN2 PPP1R37 KARS1 MICB SLC22A14 TNFSF8 MMAB UBQLN1 CEP164 MMP3 AKAP7 DYNC1LI1 APOL3 PXMP4 PAXIP1 ARHGEF6 DCTD GPANK1 MMGT1 MEDAG TXNL4B SLC35F2 NT5C1B KCMF1 ITGA5 TREM2 TMEM263 LMNB2 CAPRIN2 BTBD6 KRT84 SPACA4 MYH4 TAB1 GIT1 PKD1L2 SMARCA2 RASSF3 KLHL8 RHOBTB2 ZNF814 DDX1 MTA2 PPM1F CLEC4F PSMB10 HEATR6 GALNT16 EIF5A SYNM ZNF446 NDE1 PRR13 GINS1 TUBA4A TAS2R13 NBPF3 SRRM4 EXT2 MBOAT1 TNFSF12 MINK1 C1S DUSP1 CBLB YIPF5 UTP11 RHOH ZDHHC19 BOLL SMTN SLC16A3 RALA SURF6 SCN4A KIF18B SEC24D UNC5C KCNIP1 ATF7IP2 PLEKHB1 SCRIB MRI1 ADGRA2 AHSA1 CADPS PCDHA11 SLC4A3 TATDN1 GARS1 WDR45 NNAT BRS3 SDK1 NFIB PPIF DERL1 OR56A1 GSTM1 PDLIM1 ARPIN ADD3 ATOH8 TMEM132E UBTF ME2 MICAL3 RHOC ELN NFATC2IP SLC25A12 RGN GLI2 TRIM38 DAP PRAF2 PIGQ FKBP4 RHBDF2 KDELR2 SUCLG1 PHGDH PTF1A EPAS1 MAP3K14 SCN2A VBP1 B3GNT2 FNBP1L RSBN1L ZNF3 BBS4 ADM TNRC18 EIF2S2 NXF2 SRD5A2 SFXN1 UBB CD69 TRIM71 STMN4 ABCA2 LOC100533997 DAG1 SFXN5 AREG ARL6IP6 UTP15 FAM53B TCF7L2 POFUT3 PIP5K1B PRSS8 PCDHA3 CCR5 ITPKB FAM120C ARHGAP23 AGO4 PRR5 MFHAS1 RTCA CITED2 CEACAM8 ATP6V0E2 RAPGEF1 ASAP2 NOTCH2NLA YARS1 VDAC1 CDK2AP1 EIF6 STAM2 IL18BP SELENOT CYBRD1 DNM1 REEP2 PRKACA ZNF185 SLC35G2 SLC38A2 GAPDHS HOXA5 WRNIP1 NLRP1 PLEKHF1 TMT1A SLC1A5 CALU FUCA2 EEF1B2 BPIFB6 CHMP5 ICOS PDXK MRPL35 LRRK1 SYNE3 FAM221B PLXNA1 PARD3B ERVV-1 STPG3 IDUA AVL9 MAP1LC3B MDH1 RNF14 TOR1AIP2 TRANK1 INA CYB5R5 ISG15 OLFM1 ACTB DZIP1 NGLY1 SRPX YWHAZ FECH C16orf54 DESI1 JADE2 TJAP1 IFI35 MEGF8 UCHL3 FKBP9 NCS1 MEF2D IRAK1BP1 MAOB C6orf132 SYNGR1 THBS1 HTRA4 ABCD3 PSMC6 RSPRY1 TWF1 DNAJC3 STEAP1B YIPF4 ONECUT3 GHITM SCN10A GDNF SEPTIN11 PKD2 ADCY9 CSNK2A1 CAPN1 SRP14 GLOD5 HBD THY1 ZCCHC24 ACTG2 MMUT VDAC2 EFEMP1 TRIM65 HTR1F NFATC1 CELA3A CFAP184 AXIN1 SLC6A6 KIR2DS4 SREK1IP1 PIWIL3 FBRSL1 MCM2 RSL24D1 CDH4 VASH2 ADCY3 TNFRSF14 UTRN EEPD1 SLC8A2 TACR3 ERO1B PSMB7 NCBP2L MAP3K6 ENPP2 XRN2 MFSD6L EGFR BLVRA IDH3A WFS1 NRM CAD SDC4 SERTM1 RRP9 GNL3 GARRE1 TYSND1 SMAD3 CTSH ZNF662 THPO PLAA SNAPC3 POMGNT1 DSEL TCF7L1 TOMM70 ZNF107 SFRP2 HLA-C ST14 HSPA13 PTGS1 BCAP31 PPP1R3A PAPPA ADRA1A RSRP1 ACAA2 PIP4K2B ARV1 RBFOX2 SMYD4 THBS3 EEF2K DVL3 HEXB NMU KYNU CCP110 ABHD14B NHERF1 EIF3J SOX4 CCDC149 TOP1MT LRP1 PM20D2 DLK2 DSN1 SEC11C NFIA DAPK3 LIPJ ST6GALNAC6 SP1 STING1 CD163L1 SEMA4B BST1 ANKRD9 TKT CLASRP HSD11B1 COPS2 TBC1D2B RBP5 DIXDC1 RABGGTB HLA-B CFAP141 MAML1 SKIC2 FCGR1A NKG7 STRAP BST2 TMEM167A RECQL4 ZNF622 PSMA5 ANKFY1 TM9SF3 RAD9A ANKRD34B PLOD2 ASPHD1 FAM90A12 IFITM3 IFIH1 IFI44 DYNLT3 COPS8 ANKRD33B THAP11 ZBTB46 ARF4 PLAAT4 COA4 ZC3HAV1 GBP6 TEDDM1 PARP9 DNAJC1 BICRAL DGKK CBLN1 HMGN3 VAT1L IRF1 CAPN15 NRIP3 LMAN1 TMEM120B SMNDC1 PILRB HVCN1 CREB3L1 FANCC ASIC1 SLAIN2 NUDT19 ZDHHC24 HSPA8 RAI1 PAPSS1 PECR SIL1 TGM2 FZD4 FAM90A24 CCDC85C HDIP1 STX10 PLIN2 FGFR1 VANGL1 ZNF358 PIGP MNAT1 RIPOR3 SECTM1 ARSL GIMAP6 CAMKV OR6B2 NKIRAS2 ATP2B1 TOP6BL SOX2 USP18 SLC37A4 TCN2 GABRB3 C5 ASB13 MAPKBP1 PARP16 ACBD4 MCM3 MLLT11 TMEM109 SORBS3 AGAP3 GTF3A SCARA3 ELL2 CGB8 TRMT10C NGDN MAPT SMIM13 PRPF19 ZMYND10 IL1RAP DNAH9 IGLON5 NGRN HCCS GNG2 C9 RPF1 NR2F2 FYCO1 ANKRD34C IL11 STAM MTMR2 EVC EPSTI1 TEK GSG1L ZBED3 CACNG3 F3 SMIM26 PLTP LGALS3BP SLC17A9 IGF2BP1 ZNF365 NEK8 CHMP1A CYP2C19 NID1 TIMM23 CAVIN2 ABLIM1 OS9 OLA1 CGNL1 MROH2A RPL22L1 MBOAT4 SPATA31F1 DIO3 POMC PARP10 IER3 KDELR1 CASS4 PRELID3A LZTS2 CPEB3 MICALL1 TBC1D14 SELENOM DMPK ABCB11 MORF4L2 PSMB9 ZCCHC17 FBXL7 ATP6V1B2 HAS2 PLPPR4 PRDX4 RTP2 NAA50 CHL1 ATP5MJ MICOS10-NBL1 SLC6A1 EBF3 CASP2 PRPF4 CCDC92 HMX2 SEPTIN12 SLC44A1 ARHGAP17 ARHGAP36 MTCL2 ORMDL1 SKP2 ASF1A KXD1 ATF6B RHOT2 CCDC91 KRTAP10-4 SLC31A1 RAB2A CHODL OGFR OSTF1 CNTNAP1 SCG2 RNF183 GOSR2 ALG3 DGLUCY ETAA1 HELZ2 DDX56 CLCNKA MAMLD1 DCAF13 AKAP12 SLC15A1 CERS2 ZNF592 KRT37 SEC13 MPRIP CARD8 ASB12 PANX2 LPCAT4 RNF103 CDC34 KRT81 AMIGO2 NAB2 TBC1D9B SUGT1 YRDC SMARCD1 DMBT1 RPS6KA4 GOPC ARGLU1 LACTB CD9 SSX4B ACRV1 MAPK8IP3 CBR3 OSBPL5 TSPAN16 ZFYVE27 FTH1 ENDOD1 USO1 CDCP2 HIC1 DIS3L STYXL1 ABHD17C FLAD1 ANXA6 BCAS2 ZFPM2 MFSD11 TRIM25 PNO1 GPR119 PSMD12 THBD SHANK2 ACP1 PMEL HM13 GBP3 POLH GPNMB KRT79 AQP6 PISD TECPR1 PAQR8 IL1B NOP58 LAMA3 TNFRSF12A CERCAM PCYOX1 XCR1 FBXW5 RASA1 KAZN IQSEC1 SMU1 CBX7 TTI1 PRRX2 SLC16A6 SMG6 H6PD ADAMTS4 EIF1 SLC26A11 MZT1 YEATS2 FCSK CMTR1 CIB4 PLPP5 REV3L RND2 TJP2 RPS6KA2 FBXO28 RTKN MARCHF3 TESC TMEM255A PACSIN1 GPSM3 HDAC4 TFDP1 GRK5 GAL3ST3 CARMIL1 IQCK SLC9C2 RASSF6 CARS2 SLC37A2 BLZF1 CHST11 DAZAP1 ISG20 PRRC2B CT45A1 PGM3 ARHGEF18 GSTM4 NWD2 CTNNA1 THRA ANO10 VEGFB SLC1A6 RNASET2 BCL7B DOCK1 ATP6V1E1 TAF7 UBE2A GUSB DRC9 ROGDI BMI1 CPB1 MRPL15 STEAP3 SMIM7 SUN1 AMER1 NECAP1 THOC6 TXNDC16 ATP8B4 PARP4 NPIPA1 ADH4 SPOCK3 KRT75 CSNK1G2 GFY BORCS8 WNT5B DNAJC25 ASDURF TMSB4X RPP40 CASQ1 EIF4A1 PDIA2 RFXAP ASMTL RCAN3 DCBLD1 RPS27A FZD2 ZFP36L1 MYOC SLFN5 CFD GPR15LG SYT13 FAM76A HSPB9 TRPM7 SKIDA1 PYGB CA5A FBLN1 VPS26B PSMD3 CFB OAS3 LOXL1 HMGA2 CSF1 PRG4 TFAP4 FJX1 SRARP GALM AR KPNA7 ATP13A5 IRX4 MTCL1 RBPJ SLC41A2 NRBF2 CDC42EP5 SH3BP5 OR2D2 OR2H2 MAP4K2 CHI3L2 RAB41 ADAMTS2 ALDH3A2 LRP8 LCP1 FLT3 ADAMTS7 TMPRSS11F PRPF31 FBLN2 ILF3 ZDHHC8 RCC2 METTL22 PTH2 GCHFR BHMT2 SH3TC1 BCAM LMOD2 SEC22B SEC61G SBF1 CTBS NARS1 B3GNT6 NDRG4 EHF PRR20D GNG8 GTPBP4 KLRC4 CRTAP ATG13 MRPS28 CAPZA1 GPRIN1 SLC35A2 MAPK9 LRRC45 ITGBL1 CDC42 MRPL54 SHC1 CDA HMGB2 GLT8D2 SMG8 EPHA4 LIPC IFT172 C10orf88 BTN3A2 KCTD1 ZNFX1 VENTX CDC73 PARP12 APOL5 EXTL1 EIF2S1 EIF4E2 EAF1 KLHL2 MME SLC38A8 PAPLN SLC9B2 P2RX7 UPK3A PARP1 GOLT1B COL10A1 PTPRS CCDC34 CLSTN3 PPP2CA NOL10 LCN9 CORO1A ATF5 SAPCD2 WARS1 FLT3LG MOB4 CBX1 CTRB1 MUC21 DAP3 SAMD1 WRAP73 GREM1 GPR183 TP53RK GARIN1B VTI1B SLC30A5 LIX1L TRIM14 CTDSPL FTL LXN GVQW3 TRIM5 SND1 CAMSAP2 SLC22A4 GORASP2 CD200R1L LOX CAPN13 BROX ATXN7L1 CCM2L SASH1 SYNE2 COX5A BBS9 CLCN6 THUMPD3 HACD3 HECTD4 CTSD TMX2 CDK5RAP1 ARVCF TMED7 TSG101 CYP3A5 ATP6V1G1 PKM UGT2A1 NXF3 ZNF316 MTHFD2 MYO9B PATZ1 CCNY IST1 NPM1 FOXC1 PLCG1 DDA1 TDRD12 MRPL50 PEX13 TIPRL QSOX1 LTBP2 SAT1 MAPK8IP2 UBE2E1 GJA5 CAMKK2 DOCK3 MBTPS2 LIG4 FBXW7 TCEAL8 SERPING1 NHSL2 CYP7A1 FOS FAM120A EEIG2 APPL2 OASL DDX60 GPR161 XKR5 THEM6 NIBAN1 COPG1 TARS1 SIRT1 BPNT2 EFCAB8 CASP1 PFN3 GRIK2 ACP3 RALGDS LRP12 GABARAPL2 SLC25A2 VEGFD SLC22A8 EEF1E1 GATA5 PLA2G12B PKN1 KLRC4-KLRK1 MAP3K4 ASPA NOG ANKLE2 UBE2D3 UBE2J1 SMIM14 TMEM65 TC2N PLA2G4E PRSS2 STXBP1 PHETA2 KDM1B LRP11 TDRD7 ARPC5L BAIAP2L1 MT1B PPP2R1B APOBEC3G YIPF6 ROCK2 FOSL1 FKBP5 BRF1 PBXIP1 RFX5 IRF2 RAB18 PTK7 TTC28 VAMP3 JDP2 SLC6A11 TMED3 SCHIP1 ACSBG2 TRIM56 NAA20 ARHGAP12 TSPAN9 PKD1 KRABD1 POLR2K KLF3 DNAJA2 EEF1A1 TCOF1 C3orf49 MMACHC EZH1 HEMGN H4C9 CALY MYO18A MPP4 ACKR5 ZPR1 ELK1 H2AC6 TWF2 ETF1 FCN3 ALAD SYNE1 BET1 OTUD6B BRICD5 ZNF205 CCN4 PCOLCE MOCS2 XAB2 EIF1AX AKIRIN1 NPBWR2 ERLEC1 SRSF2 TRAPPC2B NUDCD1 SPDYE3 RPL36A-HNRNPH2 CDC37 VAMP7 SEZ6L2 MAMDC4 ADTRP SVEP1 SLU7 MRPL47 SEC61A2 PLCD3 GCNT7 CACNA1F SYNGAP1 ATP10A GAS1 PPP1R1C GABRA2 OAS1 DUSP4 IL17C SEPTIN6 SMPDL3B AKIRIN2 C14orf93 DNASE2 OAT CLSTN1 ECE1 NOVA2 ABCC5 SLC13A3 SH3GLB1 SERP1 NSD2 PTPRJ EML4 TRIM6-TRIM34 ASB4 TRIM36 GOT2 PLOD1 NMNAT3 TMCO1 TINAG SEPTIN8 ARRDC2 LILRB3 CA12 GPR176 CNIH1 MRC2 CIC SCMH1 VASP SLC7A14 LHFPL3 PLEKHB2 ACTR2 BPIFC CLPTM1L RRAGA PURG NEFM TMEM86A CD164L2 HIP1R EPHB4 JMJD6 INHBE RNF181 UPP1 TRIM46 CFAP97D2 ITGB3 GCOM1 NKX2-5 DEK TJP1 RBM15B PELI3 STK11 GSPT1 CEACAM6 CGN HTR3C POSTN BOD1 FARSA TRIM26 ELF5 ERAP2 CYP4F22 LTC4S ADAMTS6 NDUFS4 TIMM10B LAMB3 MAP1LC3B2 DCUN1D5 SBDS IDH1 GUCY2F PSAT1 IL20RB SMYD3 MPC2 MRFAP1 LARP1B SLC5A6 NFYB HMGN5 ATP6V0A1 NBDY VTCN1 TCF3 SLC14A2 NEK7 MMP24OS FGA KSR2 UBE2G1 EGR4 KRTAP4-12 KMT5A KRT38 VDR MX2 SERINC1 ELOC CD276 ATP6V1H UXT SULT6B1 DUSP10 RILP CXCL5 TLCD2 S100Z CASP6 HEG1 PLA2G1B ESYT1 WNT1 BPTF GNLY PML PLPPR2 GLS2 C1QL4 CCT6A MAP3K5 FAM78B TMED10 MYRFL MIS12 AKAP13 MIGA1 NCAPH2 IFIT3 ZNF445 TIAL1 UAP1L1 LIPA EIF3H ICMT HERPUD1 NDUFAB1 PRICKLE4 MTR TRIM21 SFXN3 COL27A1 LTBP4 HIRA LAMB2 TOM1 PTPRA HABP2 KHK PRTN3 UBXN10 UROD CRB3 TMEM63A PNMA1 TIPIN FCF1 PIEZO1 CEP20 MICA RBP4 TRERF1 FAXDC2 B3GNT5 MTA1 PTPN5 B3GNT9 SSU72L6 TSPYL2 SCPEP1 LRRCC1 PCGF3 TEF ACR GORAB MZB1 PPP3CC GHRH CCR3 SLC2A6 GIT2 FADS2 UCK2 VPS37A CYCS MAP2K6 COX17 COPA SPAG4 SLC20A1 FBXL13 MYBPC3 ATP5PB PSMD2 TBCA FBLN7 COPS3 CRIPTO SPTLC2 ARL17A DIPK1A DTWD1 PLEKHG3 CAPN8 KRT39 BMERB1 PPP1R26 POGLUT2 CABIN1 PRMT8 CHMP1B GABARAPL1 CTH GGTA1 WHRN OR5B12 ABHD12B TIMCC TRIM49B AGPAT1 FBXO17 KCNK3 RCC1 COPB1 ZMYND15 RAB11FIP5 KDM4B ZNF362 TTLL1 CIB3 MAGEC1 KLF5 WDR5 SRPRB EBI3 CBY3 EIF3B SLC25A32 CHP1 TMEM230 ZBTB6 POFUT2 COMP PLEKHA3 IRF9 MYT1L COL12A1 DCDC2B COX16 APOBEC3F SSR3 NPY2R HMGXB3 CXCL11 ASB3 BTBD2 LSS SIM1 PTRH2 HAPLN1 DCSTAMP IGFBP6 LRRC4B MCF2 ASCL1 TMCO4 BEX1 TMEM43 DPP3 PHF19 FPR1 TRAPPC6B SPAG6 SLC52A2 AHNAK PPP2R5D IARS1 ROR2 PSMC5 COL4A2 OPN3 FHL1 EEFSEC RARRES1 TIMM17A C4B SRP54 PDZD2 CYB5R4 APOL6 NUDC RBM5 GPRC5B LPCAT1 NMRK1 GDI2 CSRNP3 IMPDH1 NPY4R2 NDUFS5 RAB5A UBFD1 TNS3 SP140 NDUFB5 TEKT1 CASR PHC1 ADAMTS1 SPRYD3 OLFML2A NHSL3 VAV2 H2AJ PTGDR MAP3K8 SAMD9 UNK UTP4 OGFOD1 SUPT4H1 ACE2 H2AC18 C1orf21 RNASEH1 TNNI2 OAS2 GOLIM4 DTX3L MXD1 NDUFAF1 MLIP TMEM25 MAPK6 DAPL1 AAMP APH1A DHX58 ZFYVE19 WSB2 HS6ST1 HBEGF JMJD8 TMCC2 SNAP23 SRGN PSMC1 GTF2A1 ZMPSTE24 NDUFB9 TRPC4AP NFKB1 CYP26A1 SERPINE2 SLC49A3 ANGPTL5 GRK2 USH1C ATF6 LYRM2 G3BP2 WDR89 USP49 USP16 CYTH3 MIDEAS CSDE1 ERCC8 GPR153 CREB3 GSTM2 LRRC59 DRG1 AIF1 KIF15 FLII CXCL16 PNP C1GALT1 SLC1A1 DENND3 IGFL3 CMTM3 PIEZO2 LCAT GBE1 H3C6 FCHSD2 LHFPL6 CSNK2A3 DEGS1 MIB2 ZP4 AKT1S1 MTMR11 OSGIN2 NEK6 H2AC19 ZFAND2A ALDH9A1 ZIC1 BMP10 MAN2B1 MYOT SOX11 COMMD2 RERG ZSCAN10 OSBPL6 JKAMP TMEM74B N4BP2L1 MRPS18C RAB5IF HPSE2 SEPTIN9 FEZ2 HERC6 ZFYVE21 SFRP5 TFRC OR52K1 SMARCD2 DYNC2I1 PER3 GCSAM TMEM33 PAFAH1B1 GRIN2B CYP4F8 YWHAB JAK2 PCSK9 ARHGEF11 DNASE2B PLCL2 PODN C12orf75 TJP3 RGPD4 SSH3 PPP1R11 MACROD1 RAP2B CAPG PSG1 RPL9 RNF11 ATP6V0B BTN3A1 NOS1AP GDI1 RIN1 TDRD15 TCTN2 SYAP1 CRYBB1 CYB5A SKIL EXOC7 IFI44L BPI FLNA AKAP1 SCOC ZNF488 PSMD13 YWHAE BACE1 HK1 PSME1 COPB2 CALM2 HOPX WIPI2 PIK3C2B EIF3I ZNF512B BTG1 TARBP1 NUTM2F PHF2 KIAA1191 PAFAH1B3 CD47 PPIL2 FAM216A MICALL2 IQCC SAP18 SMIM43 TNFRSF19 FAM168B STRA8 A2ML1 CDCA7 PCCB OR7C1 HOMER1 GLIS2 RTCB PSMD6 FBXO47 GSTM5 DAD1 ASIP UBE2O SYT10 CD302 RNF213 CHRDL2 ACSL4 PLSCR1 NDUFS2 COPS4 SEL1L2 ASAP3 AGRP GSK3B PGK1 FSCN1 HSPG2 GMPPA ODC1 PVR POLR2C ABCE1 FBXO32 UBE2L6 SMIM10L1 TRIM3 ARL8B NUDT3 CCNC FRZB PIP4P2 NCOR1 CHIT1 SGK1 CYP26B1 RSU1 BTG3 PGRMC1 HDAC2 SH2B1 MFAP4 DERA TCF19 ADARB1 CRACD PRPF6 VXN OPRK1 IL27RA ARFGAP3 PES1 FUZ TM2D1 SLC12A9 PACS2 NUCKS1 LRIT3 ESYT2 FCMR CDC42EP4 BSND LAMA1 HSPH1 TRHR CLIP2 PIR IGF2BP3 ALG13 RAX2 SENP5 KMT2C DOP1B TNK2 PLXNB3 EGR3 C12orf42 ERP29 SUN3 ZNF697 LPXN CHRDL1 SHFL SURF4 YTHDF3 PCF11 TREML1 TNFRSF11B GBP2 GNPTAB ATP9A PGAM1 NBPF1 ATP2C1 SPDYE16 PDE5A AVEN GIGYF1 AATF FN1 MUCL3 SCARA5 ACTG1 CTIF SLC35E3 CALM1 CNTRL SNRNP70 CD109 PSMD14 CAST PINK1 NIPA2 HOXA7 BNIP2 ZBTB7B S100A4 PHOX2A ETFA IFI6 MLLT6 SMIM30 AHCY MIA2 GABRA4 IDO2 HNRNPA0 ARL4C ADISSP EGFL6 IFI16 LMNB1 PSMC4 SLC35F5 TVP23B TOP3B SERINC3 ZNF367 PTPN21 SIVA1 ZBTB12 CCDC192 RASGEF1C PRSS57 GFPT1 PSMD8 DBH PTS COL6A3 EPX TOX4 ADAM19 TAF6 TFIP11 CCNH PBDC1 NT5M TWIST2 ACER1 VWC2L SLC15A3 ERP44 MBLAC2 TONSL BUD31 TMEM94 PER2 TMEM198 CLIC5 SHTN1 RHBDD1 ENTPD4 PAM16 SNRNP27 SIT1 YWHAQ PLEKHA4 PSMA1 GTF2A1L STARD3NL PROS1 ERAP1 NADK2 DDHD2 CDK17 SERPINF1 ANK1 TDG IL11RA POLR3D MEX3B NMD3 NIPA1 NBR1 ARCN1 BRD1 MX1 BCL3 STAP2 DPEP3 NEXMIF TGOLN2 CLTC AP3M1 C8B FLOT1 AIG1 KBTBD13 ESX1 HTR7 PGF SMIM12 ZNF324 SAMD9L FXR1 ZNF740 HIBADH TMEM139 TFAP2B BTN3A3 RRAD KRT1 KIF7 MYL7 SULT1C4 ATP1B3 TRAF5 CCNDBP1 RTF2 NEURL1B CCT3 ZNF593 HAPSTR1 SH3RF2 SAR1B KAT8 TAPBPL TET1 MED6 PEX19 SLC12A8 ANKRD33 DOC2A ACBD7 EDDM3A ERBB3 POMP TCP1 TMEM167B VEGFA SGSM2 RUBCN RARG PIK3IP1 MYOG AGFG2 INHBA MYLK2 MICAL2 SF3B6 TSLIG3C BATF2 SLF2 UBL3 ADAMTSL3 SLC2A1 RNPEPL1 MTFR1 NNMT MOB3C RND3 SETD7 LRFN4 GP6 DYNC2I2 CALM3 TMEM208 MRPS7 AMFR LYPD6B LIM2 PSIP1 PDZD7 PAPSS2 STRADB ARF5 ZC3H11D MLLT3 SYT8 PSAP VCP IQCE OSBPL1A CNPY4 CELA1 NOC2L OTOS CARHSP1 SLAMF7 SCRN2 HNRNPCL1 CNP EPB41L2 DMBX1 DKK3 C1R VASH1 SLC39A8 NUCB1 DGAT2 FHL5 XAF1 ARL4D LEF1 SHB HS3ST6 SYT11 CCER2 ZC3H15 TSEN54 AQP10 CHMP7 MARCHF5 OR56A4 HSPE1 USP3 COL18A1 WIPI1 MLLT1 EPHB3 THUMPD2 PLRG1 RARS1 C19orf53 LIG1 TIMP2 H1-2 ADIG DSG1 SERINC2 SHMT1 YPEL5 VSX1 CLDND1 BCL7C LGALS3 PELO RHEBL1 LTAP1 BPHL DGCR6L ABHD14A PPP1R2B TMEM14A C11orf58 NUTM2E CEBPD MTCH1 AADAT DNAJA3 RMND5B HBS1L GTF3C3 RRN3 TERF2IP P4HA1 FARSB C3AR1 CPEB4 EXOSC1 TLN2 TMEM39B SAP30L GRPEL1 IL22RA1 FOXD1 WLS STAT2 FXYD5 PPM1M APOO RAE1 CCDC50 THBS2 CAP1 BRSK1 ACYP1 DALRD3 MMP11 HACL1 KPNA1 LAMA2 LHPP PTPN13 GDF15 CLDN8 GAPDH AGTR1 TAP1 SCARB2 SPATA20 MATN2 PRAMEF10 MICU2 COPS5 ATOSB CAPN5 SMIM33 MYB CTSF DGCR2 PTK2B APBA2 C1RL CCT4 CLRN3 PNMA8B SPATS2 HERC1 EIF2AK2 NPLOC4 UGCG GFRA1 FBXO31 UBE2V2 KCTD2 ACP5 STEAP4 CACNB3 STARD4 LDLRAD3 C1orf105 GOLGA7 TMEM125 PRNP RGS8 ZNF618 SPEN PRSS55 ADGRA1 ARID3A RAMAC ATP6V1D SLC6A20 VPS4A RANBP10 OCEL1 SELENOS RPS6KA1 ZNF451 RIOK2 FAM161B EHMT2 FAM133A UGP2 LTBP3 TRIM47 PGRMC2 TP53INP2 CSF2 ANKRD13B ERVFRD-1 HFE KIAA0040 CCDC74A SLC6A9 EMC7 PKD2L1 VSIG10 YME1L1 FAM168A MBD6 HADH ELOVL2 FAM90A11 EGR1 LZTS1 PTPRN PLCE1 KRT34 DRD5 TRIM23 RFNG WDR19 EVL PCGF2 NDRG3 MRPL17 ACTR1A MECP2 ADD1 HIRIP3 KCNA7 AGAP2 COMMD3 PCDHA9 ZNF281 MRPL51 TCERG1L ZNF366 NYNRIN C1QL1 HTR4 EHD1 GPN1 NUDT21 CORO2A MMP21 TSLIG3A ADIPOR1 B4GALNT1 MEPE HIF1A FBXW12 TMED2 FST PKP2 SLC2A4RG TBC1D26 STMN2 PRKN C5orf22 PRXL2B DNAJB4 MSL2 DRAXIN PC SLC6A13 SRPX2 SORL1 BCKDHB SAMHD1 GNG13 HCN1 DENND2B BACH1 CTSL C2CD5 ABTB2 SNW1 FLOT2 GNB3 SUMO4 PIK3AP1 RBKS LRP5 SH3RF3 MT2A TNFAIP6 PLD2 PAFAH2 BMP3 EFEMP2 SNN
Column: media-1.xlsx-S14_MKK6-EE_DE_genes-A_All_Clones

Genes (768): ZFP36L2 SECTM1 LAP3 COLEC12 IGFBP6 SLC39A8 ELL2 NDUFB9 HSPG2 P4HA1 ZNF883 AKR1B1 KCMF1 SERP1 CD163L1 CAMTA2 VEGFA LDB2 ZNF618 NBPF12 ZNF440 NDUFB5 DMBT1 ITGB3 POFUT4 ZNF205 FOXF1 SGSM2 GPRIN1 LAMB3 GARS1 LMNB2 PCOLCE CLU PCDHGC5 OAS3 MMP3 CSRNP1 CYB5D1 ANGPTL2 APOL6 ARHGAP35 RND3 TNRC18 GRK5 COPS5 SIM1 AOX1 HEG1 SCG2 CEBPD PSMD2 IFI44 SLC2A1 STEAP1B LRP5 OAS1 ARB2A ZC3H15 VDAC2 GDF15 PTN PLPP5 MAP1LC3B OS9 ERGIC2 CNPY4 BUD31 CHST11 RBKS SATB1 STAT1 VSIR CCT4 MAPK6 DENND3 ZNF697 EEF1B2 EML4 BST1 SKP2 FBLN2 MT-ND5 ADAMTS7 DDX60 MRPL10 CSDE1 ERP29 H2AC18 CDCP1 GPRC5B VDR SLC15A3 ISG15 NRIP3 TTI1 IFI27 MED12 LDHA LRRC45 PVR RUBCN TRAPPC6B MYH10 MPC2 COL4A2 LGALS3BP KIAA1191 RFLNB MAP2K6 ABCA2 RSAD2 SP140 STAT2 CCT8 STPG1 THUMPD3 APOL1 BEX1 QPCT DIS3L EXTL1 CXCL5 ADAMTS5 ZNF620 ACAT2 HAS2 RRAD TSPYL2 KIF21A DUSP10 PARP10 ASDURF SLC6A6 SLC16A3 CD109 VPS13C ACSL4 FKBP14 SERINC2 TCN2 CST3 GTF2H4 PDE4B CHRDL1 SPOCK1 FAM91A1 COX16 DPP3 UBTF GHITM CAVIN3 LZTS1 CLMP LIX1L SVEP1 WNT5A ROR2 MAPK8IP3 PSG1 P4HA2 MTR OSTC PRELID3B CD9 ISG20 ADCY9 SYNGR1 BST2 TRIM56 CCDC92 PDP1 FJX1 UTRN PSMA5 CCT6A RNASET2 FKBP4 TMEM25 RERE TAF10 CA12 PLOD2 ZPR1 TGFBR3 AKIRIN2 PLCB3 WLS MFAP4 VPS26B TNFRSF8 SLF2 FPR1 HSPD1 SNAP23 OLFML2A DOCK4 RFFL CMTM3 ZC3HAV1 YIPF5 OGFR RMND5B MMADHC NOTCH2 GBE1 MIA2 ANKRD33B PTPRJ UROD SHC1 BPNT2 RAB5IF TOP1MT ZFYVE27 ATF5 ARL5A ZFHX4 SELENOT PODXL ABTB2 FOXD1 SELENOF ARF4 ARCN1 GINS1 EVC CARD10 ARVCF HM13 EIF2B2 GTPBP4 MICAL2 EFEMP2 UNK OSGIN2 TP53INP2 GOPC CAPZA1 PAM16 DPH3 GSPT2 PARP14 ARHGAP17 IGF2BP1 SAPCD2 GABARAPL2 PRR13 NR2F2 C1R GOLGA3 TMED7 SRGN SCRIB UBE3C UAP1L1 PXMP4 DSE IFI16 PSMD14 MCFD2 DNAJA3 EEF2K SP100 TMT1B AKR1C3 PARP9 HERC5 MATN2 PGF KRT17 DKK3 SPATS2L PSMC6 DENND2B IGFBP2 QSOX1 ZNF358 SYNJ2 SERPINE2 SEC61A2 STK32B ELMOD2 MLLT11 HCFC1R1 NYNRIN ADAMTS2 FYCO1 BRD4 PIP4P2 THBS2 RBM12B EXOC5 ATP6V1D EIF2S2 ZNF395 SHFL SCARA3 PTP4A1 CXCL6 SCHIP1 CCNC MRPL17 IFITM3 TNFAIP6 SCG5 CXCL1 TAPBP MICU3 RAB11FIP3 SEPTIN6 BMERB1 ITPR3 PTPN13 ATP6V0B SETD7 TNFSF10 AKIRIN1 ATP2A1 PTGFR VASN SAMHD1 CERS2 DAG1 PAPPA CLEC14A RPS19BP1 PCSK9 NOG LTAP1 RAB7B ROCK2 PID1 INPP5B ADAR ADGRA2 HELZ2 FBLN7 LAMA5 GET1 PARP12 SLC22A4 RAB2A MYO1B EAF1 SARAF MLLT6 MORF4L2 AR ARHGDIB SLC25A43 G3BP2 B2M ETF1 TUBB3 STEAP3 GRPEL1 SSR1 KISS1 ODC1 EGR1 NEU1 OAS2 CRYBG1 SATB2 PTPRN TRIM5 DUSP4 RTKN COL10A1 JUN NBPF3 GNG2 SCPEP1 AKAP12 PLEKHF1 ARPIN SYNE2 AHNAK2 CLTC TRIM65 DNER GJA5 DNASE2 NNMT IFIT1 SLC52A2 ERBB3 GSTM4 NUCKS1 WARS1 CEP250 PLEKHA4 NETO2 PIEZO1 CYB5R4 TNFRSF10D DNAJB4 PLAAT4 SLC1A5 CAPG ATP2B1 NDUFC2 IFI44L HERPUD1 LY6E IL1B NAV2 BPTF MAML1 MOB4 FLNA SEPTIN5 PARD6B RALGDS C1orf226 CPEB4 MT2A ATP6AP2 CTSL AHRR B3GNT5 AHNAK CYTH3 PPIF THY1 UBA7 COPA TBC1D9B UACA BLVRA LOXL1 HMGA2 RDH10 ARSI RIGI GNG11 GALNT6 SAMD9L RNF213 TMX2 CSF2 H2AC19 PER2 COL18A1 FNDC3B TRIM14 DERL1 CCT7 PLEKHB2 VARS2 MAOA TFRC TMEM45A TNFRSF11B RIN1 LRP8 PIGO IL11 MRPS7 GOLM1 ATOSB PSMB1 ATP13A3 NHSL2 TNFAIP2 AGRN EIF4E OASL DNMBP DNM1 IRF7 DUSP1 STT3B LYPD6B ABCA3 ADPRS RARG REV3L GSDMD SELENOM ATP9A MEGF8 AHCY HSPH1 CCDC50 EIF2AK2 PTS C1RL FBXO31 MAP1B TLN2 C6orf62 CDK10 ZBTB46 C1S INA BLOC1S6 PIR CIPC COPS2 MTCL1 CANX SFXN3 MEGF6 ALG3 MX2 SLC44A1 TMEM167A PLTP EXOSC1 SIX1 CNTNAP1 TPT1 USP18 COPB2 TJP1 ABCD3 GAS1 IFIT5 SPTBN1 GLT8D2 TRIM69 EHF ZNF486 EIF4A1 CEP164 KYNU SLC16A12 IFIT3 MME PROS1 NTM RCC2 TJP2 KLF3 CHKB EPSTI1 GJC1 MPP7 HLA-C SHISA5 PLSCR1 NXF3 SBF2 THOC6 SLC39A14 LTBP4 GOLT1B PM20D2 SEMA3C SYNE3 NIPA2 MAP4 IL24 SCARB1 GLI3 IL27RA SERPINB2 PLXNB2 HSPA13 AKNA BNIP3L TCP1 TNFRSF19 RNF150 SH3BP2 MACROD1 CMTR1 MRFAP1 CXCL3 PDLIM4 DOP1B TTC14 INHBA MX1 DNAJC1 KLF4 UBE2B ATP6V1E1 SLC20A1 THEMIS2 FTL TERF2IP PLXNA1 ARHGEF18 DTX3L SEMA3D ARHGAP33 SERPINB7 LRP12 MAP3K14 GDNF HERC6 RHOC TCF7L1 FBXO28 APLN HIF1A UBE2W APOBEC3G TEAD4 THEM6 PABPN1 IFITM1 ADD3 PKD1 GATA6 MPRIP VEGFB RAC3 CFB DST HLA-B ZNFX1 NTHL1 CDH4 CYCS UGDH RPS6KA2 IFIH1 HBEGF UHRF1 TMEM38B OSBPL6 IDH1 S100A4 STING1 COL11A1 SEC11C LEF1 LRP11 NOTCH2NLA SAMD9 DHX58 CCT3 TXNL1 IFI35 CLCN6 NPTX1 FSCN1 ENTPD4 IFI6 PSMD12 MTMR9 PAMR1 DHCR24 BTBD2 APOL2 MMP11 PPP1R26 CTSA LRRC59 MAN2B1 GLMN SLC2A6 RNF144B PARP1 ZC3H7B PSMD3 ZNF512B SMPDL3B KLF7 CSNK1G2 SMARCA2 FOXE1 GAPDH ATP6V1B2 CMPK1 CTSD HSPA4 ABHD2 CD248 CCN4 NMD3 MYO10 ZBED3 MAPK13 THBS1 TRERF1 BCAM NAMPT LPCAT4 PNO1 CAD MEF2D TARS1 NPIPA1 CD276 CH25H GLIS2 CERK BDP1 RASSF8 PODN VASH1 C3 UBE2L6 SCOC GLIPR1 DCBLD2 TTPAL SYNGAP1 ZDHHC8 SLFN5 PRH1 IFIT2 TRIM25 NECTIN3 PPFIA4 RAD54L XAF1 MINK1 DNAJC3 PDGFRA NHSL3 KLHL4 SLC35G2 RTCB ARID3A PMP22 ARHGEF10 OGFRL1 PRX LPXN CNIH1 CABIN1 NAA20 ITGBL1 NBDY YRDC NEK8 CXXC5 ADM STRAP NEK6 THBS3 LMO7 MARCHF3 IRS1 PCGF3 ZNF696 PBRM1 IER3 CYB5R5 SAT1 BHLHE40 EPB41L2 KMT2C MRPL32 NID1 CIAO2A APOBEC3F GPNMB PPP2CA KLHL2 PLRG1 NDRG3 GPRASP2 BMI1 PIK3C2B RNF157 IFITM2 MICALL1 MOCS2 SUPT4H1 MMACHC DNAJB9
Column: media-1.xlsx-S14_MKK6-EE_DE_genes-B_Inflammatory_Cluster

Genes (305): PHETA2 SYNJ2 TAF13 DERA ERAP2 MICALL2 IDH1 SERTAD4 RND3 HLA-A LOXL1 PTK7 XBP1 HIGD1A LOX TIMM23 PLEKHF1 HLA-F ARF4 ARF1 GHITM IL11 SLC44A1 SLC15A3 B4GALNT1 HIF1A ADD3 ODC1 CCT4 C1RL MRPL51 SMARCA2 PI4KA ADAMTS1 UBTF PSMB5 PLOD2 MT2A NID2 SORL1 COL7A1 FMNL2 HSD3B7 TNFRSF11B SELENOM BOLA2B RARS1 CASP1 VDAC1 MMAB HMGA2 RNASEK GPNMB CCT8 TAP1 GTPBP4 HAS2 PVR PARP14 PLXNA1 BEX1 SECTM1 CSF1 ESYT1 SAP30L PCDHGA12 CFB ZBTB20 MFAP4 RNF213 TJP2 MICALL1 ABCA2 SMYD3 TGFA DGKI NOTCH2NLA HLA-C LPXN ZFP36L1 CNPY4 SAMHD1 AGRN MAPKBP1 JCAD PSMB1 POSTN RRAD SCG5 ALDOA ECE1 MEF2D NIBAN2 RTF2 EXOC7 PRPF19 DCN KLF3 HM13 ZNF618 NDUFB9 IFI16 ATP6V1E1 NEDD8 HEXB INHBA MPRIP MAP1LC3B UBA7 C1S C1R IGFBP5 TLR3 TNFSF9 TMEM109 COL4A2 SCG2 WDR45 PRDX6 ANKRD29 LPCAT3 KHK AMER1 GPRC5B COL18A1 TSPYL2 COLEC12 TCN2 PAQR4 HIC1 CBX7 SAT1 TP53INP2 EHMT2 MYPN SAR1B MSANTD3-TMEFF1 CTNNBIP1 CYP1B1 PAPPA STAT2 SASH1 ANKFY1 ALAD CTSD GAS1 RALGDS COL16A1 CYBRD1 UAP1 SFXN1 EVC UNK DKK3 IRF9 HYPK HLA-B ARL4C FSCN1 SCRIB ADAMTS5 TGOLN2 PARP9 PCDHGB2 ABCA1 LGALS3BP APOL1 SLC2A1 PARP12 IER3 IGFBP6 DRAM1 TMEM45A TWIST2 SEPTIN8 QSOX1 NCOR1 GALNT4 ACTG1 MARCHF3 ANXA11 CCDC92 KDELR1 FTL IFIH1 HELZ2 ANTXR1 AKAP12 NID1 ZNFX1 TTYH3 RBM15B MAP2K6 RHOC NPM1 CIC CA12 LAMA3 SNRPB2 LTBP3 SERPINE2 PLAAT4 NTMT1 NAV2 DNAJB4 TRIM25 NFKB1 OAS1 CD109 LRRC20 UBE2L6 EIF1 ATP6V0C PAPSS1 ENTPD4 VDAC2 MOK EGFR TREX2 SAPCD2 AHNAK GNG2 LTBP2 PTN IRF1 WNT5B EPAS1 IFI27 ADGRA2 RBP4 MX1 IL24 ANAPC13 ELL2 TBC1D2B CD276 ARPC3 PSG1 SHB GBE1 FAM120A IFI6 NDUFC2-KCTD14 TNFRSF10D PCDH18 PCOLCE KRT34 NTHL1 GLT8D2 ITPR3 FER PLTP SPATS2L BTN3A3 ATOSB SVIL ARHGAP35 UBL3 TNS3 PARP10 DHRS3 STEAP3 THY1 RARG SEC23B ZCCHC24 H2AC18 SRGN MEGF8 TEF YRDC GABARAPL2 CNTNAP1 HERC2 H2AC19 STRAP SLC2A4RG PSG2 CDK15 AKR1B1 CDC37 SEPTIN6 SELENON RAB7B TRIB2 DHX58 RTKN ANGPTL2 SNRNP70 MLLT11 TAPBPL APOL3 SLC6A6 CLU PSMC6 DLGAP4 CYP26B1 ZMIZ1 H6PD SLC22A23 POC1B-GALNT4 ARCN1 HEG1 RIN1 ITGBL1
Column: media-1.xlsx-S14_MKK6-EE_DE_genes-C_ARE-Up_Cluster

Paper: PMC10996681 (part 2 of 4)
